Paper: PMC11311347
Source: Rummagene, which extracts columns of genes from supplementary tables. Genes are given as human symbols even where the study used another organism, and not in the table's order.

Column: cancers-16-02765.nxml-Table_2-Gene; cancers-16-02765.nxml-Table_4-Gene; cancers-16-02765.nxml-Table_5-Gene; cancers-16-02765.nxml-Table_6-Gene
Genes (7): HOXA9, HOXD3, NID2, NPTX2, PCDH17, RASSF1, SFRP2
